Gene lists read by software from the paper's tables and supplementary files (Rummagene). Names were converted to human gene symbols, whatever the organism studied; row order is not kept.

Genes (18): MAPK1, DPP4, IGF1R, AKT1, MMP13, PPARD, KIT, BACE1, CDK2, ACE, EGFR, PTK2, FGFR1, JAK2, ESR2, NR3C2, ABL1, PLK1
Column: pnas.2220778120.sapp.pdf-0-Unnamed_0
Caption: Appendix 01 (PDF)  Click here for additional data file

Genes (19): BRAF, DRD3, NR3C1, PPARG, ROCK1, ADRB1, ADRB2, PPARA, RXRA, AKT2, SRC, WEE1, THRB, CASP3, CSF1R, CXCR4, LCK, MET, ESR1
Column: pnas.2220778120.sapp.pdf-0-Target_ID
Caption: Appendix 01 (PDF)  Click here for additional data file

Paper: PMC10268324
